Paper: PMC4973084
Source: Rummagene, which extracts columns of genes from supplementary tables. Genes are given as human symbols even where the study used another organism, and not in the table's order.

Column: 40104_2016_104_MOESM1_ESM.docx-0-Gene
Genes (21): ACACA, ACSL1, ACSS2, DGAT1, EIF4E, EIF4EBP1, FABP3, FASN, GPAT4, INSIG1, LPIN1, MTOR, NR1H3, PPARD, PPARG, RHEB, RPS6KB1, RXRA, SCD, SREBF1, TSC1
